Paper: PMC10540374
Gene lists read by software from the paper's tables and supplementary files (Rummagene). Names were converted to human gene symbols, whatever the organism studied; row order is not kept.

Column: 12931_2023_2528_MOESM2_ESM.xlsx-List_of_285_DEGs_in_RNA-seq-id
Caption: Tokyo, Japan, the information of patients is provided in Additional file 1 (see Table **S2**)  Additional file 2: The list of 285 differentially expressed genes (DEGs): A complete list of 285 DEGs, including gene ID, fold changes, p values, FDR values and description
Genes (275): ABCG1, ADM, ALDH1L2, ANLN, ANOS1, ANTXR1, AOX1, ARHGAP11A, ARL13B, ARRDC3, ARSI, ASF1B, ASNS, ASPM, ATAD5, ATF3, AURKB, B3GNT9, BEST1, BHLHE40, BIRC5, BLM, BRCA2, BTG2, BUB1, BUB1B, CA12, CALB1, CALML3, CAPNS2, CASTOR1, CBS, CCDC86, CCL22, CCNA2, CCNB1, CDC20, CDC45, CDCA2, CDCA8, CDH2, CDK1, CDKN2B, CDKN3, CENPA, CENPE, CENPH, CENPK, CENPN, CENPW, CEP128, CEP55, CIART, CIP2A, CIT, CKAP2L, CKS2, COL12A1, COL1A1, COL1A2, COL4A1, COL4A2, COMP, COXFA4L2, CSRNP1, CTSB, CTSV, CYB561A3, CYB5R2, DDIAS, DEPDC1, DEPDC1B, DERPC, DIAPH3, DKK3, DLGAP5, DSCC1, DTL, DUSP1, DUSP6, DYSF, ELAVL2, ELFN2, ERCC6L, F2R, FADS3, FAM111B, FAM217B, FANCI, FAT2, FBXO32, FEN1, FIGNL1, FLNC, FN1, FOLR3, FTH1, FTL, GCFC2, GINS1, GINS2, GINS4, GLIPR1, GPNMB, GPR176, GRB7, GTSE1, H1-0, H1-10, H1-2, H1-4, H2AC11, H2AC6, H2AC7, H2BC12, H2BC18, H2BC21, H2BC4, H2BC5, H2BC7, H2BC8, H3C6, H4C14, H4C5, H4C8, HAS2, HELLS, HMGN5, HS3ST2, HSD11B2, IGFL2, IL32, IL33R, INA, INHBA, ITGA4, ITGAV, ITGB3BP, KANK4, KBTBD8, KCNMA1, KCTD11, KIF15, KIF20A, KIF20B, KIF23, KIF2C, KIF4A, KLK5, KNL1, KRT6B, L1CAM, LHFPL5, LMNB1, LOC102723553, LOC102724428, LOC128125822, LOXL4, LRP4, LRRN1, LTBP3, LYAR, MAD2L1, MAF, MARS1, MCM10, MCM2, MCM4, MCM6, MCOLN3, MKI67, MMP1, MMP15, MMP2, MTERF1, MXRA5, MYBL2, NAV3, NCAPG, NCAPG2, NCAPH, NDC80, NDRG1, NEDD9, NEK2, NKX2-1, NLRP10, NR1D1, NTSR1, NUF2, ORC6, OSBPL7, P3R3URF-PIK3R3, PBK, PDCD1LG2, PDPN, PDRG1, PFKFB4, PGLYRP4, PHGDH, PID1, PKMYT1, PLK1, PLK4, PLXDC2, POLQ, PPARGC1B, PRC1, PRR11, PRSS23, PRSS3, PTPRZ1, PXDN, RAD51AP1, RCBTB2, RFC3, RFC5, RGS2, RNASEH2A, ROS1, RRM2, SERPINA3, SERPINE2, SFPQ, SGO1, SGO2, SHCBP1, SIX5, SKA1, SKA3, SLC26A2, SLC2A1, SLC39A2, SLC3A2, SPAG5, SPOCK1, SPRR2A, SPRY4, SULF2, TACC3, TAGLN, TAGLN3, TCF19, TCP11L2, TCTA, TFPI2, TGFBI, TGM2, THBD, TMT1A, TOP2A, TRIP13, TSC22D3, TTK, TXNIP, TYMS, UBE2T, UCHL1, UCN2, UGT1A1, UPK3BL2, VANGL2, VASN, VCAN, VIM, VRK1, WDR76, WNT5B, WNT9A, XDH, XRCC3, ZFP36L1, ZNF180, ZNF829, ZWINT

Column: 12931_2023_2528_MOESM2_ESM.xlsx-List_of_285_DEGs_in_RNA-seq-Symbol
Genes (273): ABCG1, ADM, ALDH1L2, ANLN, ANOS1, ANTXR1, AOX1, ARHGAP11A, ARL13B, ARRDC3, ARSI, ASF1B, ASNS, ASPM, ATAD5, ATF3, AURKB, B3GNT9, BEST1, BHLHE40, BIRC5, BLM, BRCA2, BTG2, BUB1, BUB1B, CA12, CALB1, CALML3, CAPNS2, CASTOR1, CBS, CCDC86, CCL22, CCNA2, CCNB1, CDC20, CDC45, CDCA2, CDCA8, CDH2, CDK1, CDKN2B, CDKN3, CENPA, CENPE, CENPH, CENPK, CENPN, CENPW, CEP128, CEP55, CIART, CIP2A, CIT, CKAP2L, CKS2, COL12A1, COL1A1, COL1A2, COL4A1, COL4A2, COMP, COXFA4L2, CSRNP1, CTSB, CTSV, CYB561A3, CYB5R2, DDIAS, DEPDC1, DEPDC1B, DERPC, DIAPH3, DKK3, DLGAP5, DSCC1, DTL, DUSP1, DUSP6, DYSF, ELAVL2, ELFN2, ERCC6L, F2R, FADS3, FAM111B, FAM217B, FANCI, FAT2, FBXO32, FEN1, FIGNL1, FLNC, FN1, FOLR3, FTH1, FTL, GCFC2, GINS1, GINS2, GINS4, GLIPR1, GPNMB, GPR176, GRB7, GTSE1, H1-0, H1-10, H1-2, H1-4, H2AC11, H2AC19, H2AC6, H2AC7, H2BC12, H2BC18, H2BC21, H2BC4, H2BC5, H2BC7, H2BC8, H3C6, H4C14, H4C5, H4C8, HAS2, HELLS, HMGN5, HS3ST2, HSD11B2, IGFL2, IL32, IL33R, INA, INHBA, ITGA4, ITGAV, ITGB3BP, KANK4, KBTBD8, KCNMA1, KCTD11, KIF15, KIF20A, KIF20B, KIF23, KIF2C, KIF4A, KLK5, KNL1, KRT6B, L1CAM, LHFPL5, LMNB1, LOXL4, LRP4, LRRN1, LTBP3, LYAR, MAD2L1, MAF, MARS1, MCM10, MCM2, MCM4, MCM6, MCOLN3, MKI67, MMP1, MMP15, MMP2, MTERF1, MXRA5, MYBL2, NAV3, NCAPG, NCAPG2, NCAPH, NDC80, NDRG1, NEDD9, NEK2, NKX2-1, NLRP10, NR1D1, NTSR1, NUF2, ORC6, OSBPL7, P3R3URF-PIK3R3, PBK, PDCD1LG2, PDPN, PDRG1, PFKFB4, PGLYRP4, PHGDH, PID1, PKMYT1, PLK1, PLK4, PLXDC2, POLQ, PPARGC1B, PRC1, PRR11, PRSS23, PRSS3, PTPRZ1, PXDN, RAD51AP1, RCBTB2, RFC3, RFC5, RGS2, RNASEH2A, ROS1, RRM2, SERPINA3, SERPINE2, SFPQ, SGO1, SGO2, SHCBP1, SIX5, SKA1, SKA3, SLC26A2, SLC2A1, SLC39A2, SLC3A2, SPAG5, SPOCK1, SPRR2A, SPRY4, SULF2, TACC3, TAGLN, TAGLN3, TCF19, TCP11L2, TCTA, TFPI2, TGFBI, TGM2, THBD, TMT1A, TOP2A, TRIP13, TSC22D3, TTK, TXNIP, TYMS, UBE2T, UCHL1, UCN2, UGT1A1, UPK3BL2, VANGL2, VASN, VCAN, VIM, VRK1, WDR76, WNT5B, WNT9A, XDH, XRCC3, ZFP36L1, ZNF180, ZNF829, ZWINT
